Paper: PMC3492156
Source: Rummagene, which extracts columns of genes from supplementary tables. Genes are given as human symbols even where the study used another organism, and not in the table's order.

Column: 1878-5085-3-10.nxml--Predictor
Caption: dose, Wadelius et al. combined genes with the greatest influence on warfarin dose (VKORC1, CYP**2**)  Multiple regression analysisVKORC1CYP2C9AgePROCBody weightEPHX1Drug interactionsGGCXORM1
Genes (6): EPHX1 ORM1 GGCX PROC VKORC1 CYP2C9
